Source: Rummagene, which extracts columns of genes from supplementary tables. Genes are given as human symbols even where the study used another organism, and not in the table's order.

Genes (6): AKT1, GSK3B, MAP2K7, PTK2, STAT3, ZHX2
Column: jpm-12-01277.nxml--Target
Caption: On day 1, cell lines were treated with the relevant drug as per **Table 1**  Small molecule inhibitors and concentrations used in the reverse-phase protein array analysisAKTAMPKRAFFAKGSK3BMEKmTORNFkBp70S6KSTAT3DNA

Paper: PMC9409860
